Paper: PMC11094560
Source: Rummagene, which extracts columns of genes from supplementary tables. Genes are given as human symbols even where the study used another organism, and not in the table's order.

Column: jamanetwopen-e2411246.nxml-Table_2-Cord_blood_protein; jamanetwopen-e2411246-s001.pdf-7-Cord; jamanetwopen-e2411246-s001.pdf-8-Unnamed_1; jamanetwopen-e2411246-s001.pdf-11-Cord_blood
Genes (7): CELSR2, TCN1, UNC5D, EPHA4, AFM, SLITRK1, SFRP4

Column: jamanetwopen-e2411246-s001.pdf-1-Cord_blood_protein
Genes (65): AGT, ADAMTS1, ATRN, BMP10, BCL2L15, APCS, APOC1, BTD, APOA1, B2M, APOE, BABAM1, AHSG, CASP9, ACP1, APOA4, C3, CCNE1, APOF, C1QL2, APOD, ADGRD1, ADD1, C5, AFAP1, ARHGAP45, BMPER, ACE, C1R, ADH1B, C1QTNF5, ANKMY2, A1BG, AFM, AKAP12, ASGR2, ACHE, BAG4, APOB, ADIPOQ, C7, C8B, ACRV1, AMOT, ALPI, C9, C1RL, CD226, CAT, BLNK, BNIP3L, ADAMTS4, BCHE, CACYBP, CA8, C1QTNF9, C1S, ANXA1, APOL1, APPL2, AKR7L, ACYP1, APOA2, ABO, ADAM12

Column: jamanetwopen-e2411246-s001.pdf-2-CD300A
Genes (69): CPA4, CEBPA, F11, ERP29, CD7, CFHR5, CRISP3, DBH, CEMIP2, CFHR4, EP300, CD36, CSNK1D, DBN1, CPB2, CSF2RB, EPHA4, CTBS, CLU, EDNRB, CHAD, ESR1, F13B, ERMAP, CPOX, EVI5, ECM1, FGF12, DGKA, CLEC12A, COL5A1, CFP, CELSR2, CFD, F10, DCTD, CFHR2, CFI, DNAJB6, DTD1, DDX4, FCN1, DIPK2B, FGA, CSF1R, CD5L, CFH, EIF4E, FGF20, CLEC3B, FGF16, CST1, DAAM1, F2, DENR, CSF3R, DAPK2, DAND5, CTSE, CSH1, CFB, DDX39A, CR1, DNAJB2, F12, DDI2, CRELD1, CD3G, CD72

Column: jamanetwopen-e2411246-s001.pdf-3-FGF3
Genes (70): IL36G, GLI2, MBL2, FGL1, HEG1, MRC1, GC, FN1, GIMAP7, LRIG3, C6orf58, ITIH4, IDO1, IL20RB, FGF6, GHR, INHBB, HMCN2, KLRF1, MARS1, KLK7, GNPDA2, HDAC8, IL21R, IL31, JAM3, GPI, HS6ST2, MCEMP1, LATS1, C1orf56, LCAT, FOXJ3, LPA, LMOD1, FOLH1, HGFAC, GAPDH, MFAP4, GIT1, LGALS3BP, GSN, IL36A, HRG, GP5, GLA, IL12RB2, GIPR, ITIH1, ITGAL, IL31RA, KLKB1, MKI67, GCHFR, ITGA2, GAD2, MOCS2, FGFR4, FUOM, GMPR2, IGFL4, LRG1, KDM3A, HIF1A, GSR, LZTFL1, GLRX5, MDH1, INSR, LYVE1

Column: jamanetwopen-e2411246-s001.pdf-4-MRPS16
Genes (71): RELB, PTP4A3, PHYKPL, RIDA, RICTOR, PROS1, PPM1B, PRR5, PTPN9, NUMB, PDE5A, NHLRC3, NPHS1, MTDH, NEDD9, OLFM4, PTRHD1, PSTPIP2, RNASE1, PI16, MXRA8, NFAT5, PENK, PGR, MST1, PINLYP, NDUFA5, NEDD4L, PGA4, PLCB1, POLR2A, NPHS2, RALB, PF4, PALLD, PGLYRP2, RLN2, NRGN, QSOX1, NEXN, POF1B, PCBD1, PPL, PEPD, NXPH3, PRR4, NECTIN1, PLG, RABEP1, PDIA3, NME1, PON1, PZP, NAGPA, MYOM3, PNLIP, PRDX2, RBPMS, REPS1, PAXX, PRSS22, RAP1A, PER3, PRKG1, ORM1, PPBP, PSMG4, PTGES2, PIKFYVE, PDZK1, NAGA

Column: jamanetwopen-e2411246-s001.pdf-5-RNASE4
Genes (71): TRAF3, STX7, TNFRSF17, TP53I3, TP53BP1, SERPINA1, SLITRK1, S100A13, SFRP4, UBE2Z, SMPD3, RNF31, TREML1, SPINK2, SERPINF2, SPART, TGFBR1, SIRT1, SPRED2, SELENOP, TERF1, SEMA6C, SERPINA5, SHH, SNCA, TF, THSD1, TYRP1, SCGB3A1, TCN1, RPA2, SEMA3G, TIPE2, SERPINA3, SERPIND1, RNF168, RNASE6, SAA4, TXN, TGOLN2, STX5, NHERF1, ST8SIA1, TPSG1, SOD3, TPD52L2, SYAP1, SERPINA6, TSC1, SERPINA7, SUSD5, SHBG, STAT2, TLR4, SCRIB, TOP2B, SDK2, SELL, SERPINA4, ST13, SNX15, TLR1, TSPYL1, SERPING1, SUMF1, SERPINC1, SSBP1, SERPINI1, TBCA, SERPINF1, TTR

Column: jamanetwopen-e2411246-s001.pdf-6-UBXN1
Genes (13): YWHAQ, VAMP8, VEGFB, VNN1, ZBP1, ZNF174, WASL, YY1, UROD, VTI1A, UNC5D, VASP, XIAP
